Paper: PMC10835465 (part 4 of 6)
Source: Rummagene, which extracts columns of genes from supplementary tables. Genes are given as human symbols even where the study used another organism, and not in the table's order.

Column: mmc6.xlsx-Cluster32-gene
Genes (1251): ABCA1, ABCC1, ABCC3, ABHD2, ABHD3, ABI1, ABL1, ABR, ACAP2, ACBD6, ACER3, ACOT9, ACP3, ACSL1, ACSL4, ACTR2, ACVR1B, ADA2, ADAM10, ADAM17, ADAMTSL4, ADAP2, ADCY7, ADGRE1, ADGRE2, ADGRE3, ADGRE5, ADK, ADPGK, ADSS2, AFF4, AFG2A, AFTPH, AGFG1, AGO2, AGO3, AGO4, AGPAT3, AGPS, AGTPBP1, AHCTF1, AHCYL2, AIG1, AKAP10, AKAP13, AKT3, ALOX5, ALPK1, AMBRA1, AMPD2, ANKFY1, ANKRD11, ANKRD17, ANKRD44, ANKS1A, ANKUB1, ANO6, ANTXR2, AOAH, AOPEP, AP2A1, AP3B1, APBB1IP, APC, APH1B, APLP2, ARAP1, ARAP2, ARB2A, ARFGEF1, ARFGEF2, ARHGAP15, ARHGAP17, ARHGAP21, ARHGAP24, ARHGAP25, ARHGAP26, ARHGAP27, ARHGAP32, ARHGAP4, ARHGEF7, ARID1B, ARID2, ARID3A, ARID4A, ARID5B, ARIH1, ARK2N, ARL15, ARL8B, ARMH3, ARRB1, ARRB2, ARSB, ASAH1, ASAP1, ASCC3, ASH1L, ASXL2, ATAD2B, ATF6, ATG16L2, ATG7, ATP10D, ATP11A, ATP11B, ATP1A1, ATP1B3, ATP2B1, ATP9B, ATR, ATXN1, ATXN2, AVL9, B4GALT5, BABAM2, BACH1, BANP, BAZ1A, BAZ2B, BBX, BCAS3, BCL6, BICRAL, BID, BIRC6, BLTP1, BLTP3A, BLTP3B, BMP2K, BRAF, BTBD1, BTBD10, BTBD7, BTBD9, BTRC, C2CD5, C3AR1, C5AR1, C5AR2, C9orf72, CAB39, CACUL1, CAMK1D, CAMKK2, CAMKMT, CAPZA1, CARMIL1, CBFA2T2, CBFA2T3, CBL, CCDC88A, CCDC88C, CCDC91, CCM2, CCNT2, CCNY, CCPG1, CD101, CD300E, CD300LF, CD4, CD44, CD46, CD55, CD58, CD68, CD83, CD86, CDC42EP3, CDH23, CDK14, CDK17, CDK19, CDK6, CDK8, CDKAL1, CDKN1C, CDYL, CDYL2, CEBPB, CELF1, CELF2, CEMIP2, CEP170, CEP192, CEP85L, CEPT1, CERK, CERS6, CERT1, CFD, CHCHD3, CHD1, CHD6, CHD9, CHFR, CHKA, CHN2, CHST11, CHST15, CHST7, CLASP1, CLASP2, CLEC12A, CLEC16A, CLEC7A, CLIP1, CLIP4, CLOCK, CLTC, CMIP, CMTM6, CNIH4, CNOT2, CNOT6L, CNTLN, CNTRL, COA1, COG5, COMMD10, COP1, CORO1C, COTL1, CPEB2, CPEB3, CPEB4, CPNE8, CPPED1, CPQ, CPVL, CR1, CRADD, CREB1, CREBBP, CRK, CROCC2, CSF1R, CSGALNACT2, CTBP2, CTNNA1, CTNNB1, CTSC, CTSL, CTSS, CUEDC1, CUL3, CUL4A, CUX1, CX3CR1, CXCL16, CYB5R4, CYBB, CYBRD1, CYRIA, CYRIB, CYTH1, CYTH4, CYTIP, DAPK1, DAPP1, DCAF5, DCP2, DDHD1, DDX60L, DECR1, DENND10, DENND1A, DENND3, DENND5A, DENND6A, DGKG, DGLUCY, DHRSX, DIAPH1, DIAPH2, DICER1, DIP2B, DIS3L2, DISC1, DLG1, DMXL2, DNAJC1, DNAJC3, DNAJC5, DNMBP, DOCK11, DOCK2, DOCK5, DOCK8, DOK3, DOP1A, DOP1B, DPEP2, DPYD, DST, DUSP1, DUSP5, DUSP6, DYM, DYRK1A, EAF2, ECPAS, EEIG2, EFR3A, EHBP1L1, EHMT1, ELF1, ELF2, ELMO1, ELMO2, ELP4, EMILIN2, EML4, EP300, EPB41L3, EPC2, EPS15, EPS8, ERBIN, ERC1, ERGIC1, ERICH1, ERP44, ETNK1, ETS2, ETV6, EVI5, EXOC1, EXOC4, EXOC6B, EXT1, FAF1, FAM110A, FAM117B, FAM120A, FAM120B, FAM13B, FAM168A, FAM91A1, FAR1, FBRSL1, FBXL17, FBXL20, FBXL4, FBXL5, FBXO11, FBXO34, FBXO38, FBXO42, FBXW11, FBXW7, FCER1G, FCGR2A, FCGR2B, FCGR3A, FCHO2, FCHSD2, FCN1, FER, FEZ2, FGD2, FGD3, FGD4, FGD6, FGL2, FGR, FKBP15, FLI1, FLVCR2, FMNL1, FMNL2, FNDC3A, FNDC3B, FNIP2, FOXJ3, FOXN2, FOXN3, FOXO1, FOXO3, FOXP1, FRS2, FRY, FRYL, FTO, FYB1, FYN, GAB1, GAB2, GABBR1, GALNT10, GALNT2, GALNT7, GAS7, GATAD2B, GBE1, GBF1, GCH1, GDAP2, GFOD1, GIGYF2, GIT2, GLUL, GMDS, GMIP, GNA13, GNAI3, GNAQ, GNB1, GNB4, GNG2, GNS, GPATCH8, GPBAR1, GPBP1L1, GPCPD1, GPHN, GPR137B, GPR155, GPRIN3, GRB2, GRK2, GRK3, GSK3B, HBP1, HCK, HDAC4, HDAC8, HDAC9, HEATR3, HECTD4, HEG1, HELZ, HERC1, HERC3, HERC4, HES4, HGSNAT, HIBADH, HIF1A, HIPK2, HIPK3, HIVEP1, HIVEP3, HK1, HK3, HMBOX1, HMOX1, HOOK3, HRH2, HYCC1, IER5, IFITM3, IFNAR2, IFNGR1, IFNGR2, IGF1R, IL10RA, IL15, IL17RA, IL21R, ILRUN, IMMP2L, INPP4A, INPP5A, INPP5D, INSIG1, INSR, INVS, IPMK, IQGAP1, IQSEC1, IRAG2, IRAK3, ITCH, ITFG1, ITGA4, ITGAL, ITGAX, ITPK1, ITPKB, ITPR2, ITPRID2, ITSN1, ITSN2, JAK2, JARID2, JAZF1, JDP2, JMJD1C, KANSL1, KANSL1L, KCNAB2, KCNQ1, KDM1B, KDM2A, KDM3B, KDM6A, KIAA0232, KIAA0513, KIAA1328, KIDINS220, KIF13B, KIF1B, KLF11, KLF12, KLF3, KLF4, KLF7, KLHDC10, KLHL18, KLHL2, KLHL5, KMT2C, KPNA1, KPNA4, KRAS, KSR1, KYNU, L3MBTL3, LARP4B, LCOR, LCORL, LCP1, LCP2, LDLRAD3, LDLRAD4, LFNG, LILRA1, LILRA5, LILRB1, LILRB2, LILRB3, LIMD1, LIPA, LMBR1, LMBRD1, LMO2, LNPEP, LONP2, LONRF1, LPCAT2, LPCAT3, LPP, LRMDA, LRP1, LRRC25, LRRC8B, LRRFIP1, LRRFIP2, LRRK1, LRRK2, LST1, LTA4H, LYN, LYST, MACF1, MACROH2A1, MAFB, MAML3, MAN1A1, MAN2A1, MANBA, MAP2K1, MAP2K4, MAP3K1, MAP3K2, MAP3K3, MAP3K5, MAP3K8, MAP4, MAP4K3, MAP4K4, MAP4K5, MAPK1, MAPK14, MAPK8, MAPKAP1, MARK2, MARK3, MBD2, MBD5, MBNL1, MBNL2, MBOAT1, MBTD1, MCM9, MCTP1, MCU, MED13, MED13L, MED27, MEF2A, MEF2C, MEGF9, METTL15, MGLL, MICU1, MICU2, MINDY3, MIS18BP1, MKLN1, MLLT10, MON2, MPEG1, MPZL1, MRTFA, MS4A4A, MS4A7, MSH3, MSR1, MSRA, MT-ATP8, MT-CO1, MT-CO2, MT-CYB, MT-ND4L, MT-ND5, MT-ND6, MTF1, MTMR10, MTMR3, MTMR6, MTREX, MTSS1, MXD3, MYCBP2, MYO15B, MYO1F, MYO5A, MYO9B, MYOF, NAAA, NACC2, NADK, NAGA, NAMPT, NBAS, NBEAL2, NBPF14, NBPF19, NCF2, NCKAP1L, NCOA1, NCOA2, NCOA3, NCOA6, NCOR2, NEDD9, NEK7, NEMF, NEURL1, NFAM1, NFAT5, NFATC1, NFATC3, NFE2L2, NFIA, NFKBIZ, NHSL1, NIN, NIPBL, NKTR, NLK, NLN, NLRP1, NOL4L, NOTCH2, NPEPPS, NPL, NPTN, NR3C1, NRF1, NRIP1, NSD1, NSMCE2, NT5C2, NUDT3, NUMB, NUP93, OAS1, OGDH, OPA1, OSBPL11, OSBPL8, OSBPL9, OXR1, OXSR1, P2RX1, P2RY13, PACSIN2, PAFAH1B1, PAG1, PAK1, PAN3, PANK2, PAPSS2, PARP12, PARP4, PAXBP1, PBX3, PCCA, PCMTD1, PCNX1, PDCD6IP, PDE4B, PDE8A, PDGFC, PDK4, PDLIM5, PDS5B, PDSS2, PECAM1, PELI1, PELI2, PFKFB3, PFKFB4, PGGT1B, PHF20, PHF20L1, PHF21A, PHF3, PHIP, PHKB, PHLPP1, PHTF2, PI4KA, PIAS1, PICALM, PID1, PIEZO1, PIGX, PIK3AP1, PIK3CB, PIK3CD, PIK3CG, PIK3R5, PIKFYVE, PILRA, PIP4K2A, PITPNC1, PKN1, PKN2, PKP4, PLA2G4A, PLAGL2, PLAUR, PLCB2, PLCG2, PLCL2, PLEC, PLEKHM1, PLXDC2, PLXNB2, PLXNC1, POU2F1, POU2F2, PPARGC1B, PPIP5K2, PPM1B, PPM1F, PPM1L, PPM1N, PPP1R12B, PPP2R2A, PPP2R5A, PPP2R5E, PPP3CA, PPP6R3, PRAM1, PREP, PREX1, PRKAG2, PRKCB, PRKCE, PRKN, PRMT2IP, PRR14L, PSAP, PSEN1, PSTPIP2, PTAR1, PTBP2, PTBP3, PTEN, PTGER4, PTK2B, PTP4A3, PTPN1, PTPN13, PTPN18, PTPN6, PTPN9, PTPRC, PTPRE, PTPRJ, PUM2, QKI, QTMAN, R3HCC1L, R3HDM2, RAB10, RAB11FIP1, RAB12, RAB1A, RAB24, RAB2A, RAB31, RAB3GAP1, RAB3GAP2, RABGAP1, RABGAP1L, RAD51B, RALB, RALGAPA2, RANBP9, RAP1A, RAP1B, RAP1GAP2, RAP1GDS1, RAPGEF1, RAPGEF2, RARA, RASA1, RASGEF1B, RASSF2, RASSF3, RB1, RBBP8, RBM26, RBM33, RBM47, RBM6, RBPJ, RC3H1, RC3H2, RCOR1, RCOR3, REL, RELCH, RELT, REPS1, RERE, REV3L, RFTN1, RFX3, RFX7, RGS12, RHBDD1, RHOB, RHOQ, RHOT1, RIC1, RICTOR, RIN2, RIN3, RIPOR2, RLF, RMND5A, RNASET2, RNF111, RNF13, RNF130, RNF135, RNF144B, RNF149, RNF213, RNF216, RNF38, RNF4, RNGTT, ROCK1, RP2, RPS6KA2, RPS6KA5, RPS6KC1, RPTOR, RRBP1, RREB1, RSRC1, RSRP1, RTN1, RTN3, RTN4, RXRA, RYBP, RYK, S100Z, SAMD4A, SAMD8, SAMHD1, SAMSN1, SAP130, SASH1, SAT1, SBF2, SCAF11, SCAF4, SCAF8, SCAMP1, SCARB2, SCFD1, SCFD2, SCIMP, SCLT1, SCRN1, SDCCAG8, SEC14L1, SEC24B, SELPLG, SENP5, SENP6, SERINC1, SERPINA1, SESN1, SESTD1, SETBP1, SETD2, SETX, SFMBT2, SFT2D2, SGMS1, SGPP1, SH2B3, SH2D3C, SH3BP2, SH3KBP1, SH3RF1, SH3TC1, SHLD2, SHOC2, SIDT2, SIGLEC10, SIK2, SIK3, SIPA1L1, SIPA1L3, SIRPB2, SKAP2, SLA, SLC11A1, SLC12A6, SLC16A3, SLC16A7, SLC22A15, SLC24A4, SLC25A13, SLC25A25, SLC2A13, SLC2A6, SLC31A2, SLC35F5, SLC38A9, SLC39A11, SLC43A2, SLC44A2, SLC49A4, SLC4A8, SLC6A6, SLC71A2, SLC7A7, SLC8A1, SLC8B1, SLC9A8, SLC9A9, SLCO3A1, SLMAP, SMAD2, SMAD3, SMAP2, SMARCA2, SMC5, SMCHD1, SMG1, SMG7, SMPDL3A, SMURF1, SMYD3, SNAPC3, SND1, SNED1, SNRK, SNX10, SNX13, SNX14, SNX18, SNX24, SNX27, SNX29, SNX30, SNX9, SORT1, SOS1, SOS2, SP3, SPAST, SPATA6, SPEN, SPG11, SPI1, SPIDR, SPN, SPOPL, SPPL2A, SPPL3, SPRED1, SPTLC2, SRBD1, SRGAP2, SRGAP2B, SRPK2, SRRM2, SS18, SSBP2, SSH1, SSH2, ST3GAL1, ST3GAL5, ST6GAL1, ST6GALNAC3, ST8SIA4, STAG1, STAG2, STAM2, STAT2, STIM1, STIM2, STK10, STK17B, STK24, STK3, STK38, STK38L, STK39, STK40, STRN, STRN3, STT3B, STX11, STX12, STX7, STXBP5, SUCLG2, SUFU, SULF2, SUMF1, SUSD1, SUSD6, SVIL, SWAP70, SYK, SYNGR2, SYNJ1, TAB2, TACC1, TAF3, TANK, TAOK1, TAOK3, TASOR2, TBC1D1, TBC1D22A, TBC1D5, TBC1D8, TBC1D9, TBL1X, TBL1XR1, TBXAS1, TCF12, TCF7L2, TCIRG1, TDRD7, TENT2, TENT4A, TENT5A, TEP1, TET2, TET3, TFCP2, TFRC, TGFBR2, THADA, THEMIS2, TIAM1, TIAM2, TIMP2, TJP2, TLE4, TLN1, TLR1, TLR4, TLR8, TM9SF2, TM9SF4, TMCC1, TMEM131, TMEM131L, TMEM164, TMEM165, TMEM65, TMLHE, TMOD3, TMPO, TMTC1, TMTC2, TNFAIP2, TNFRSF1B, TNFSF10, TNFSF13B, TNK2, TNKS, TNKS2, TNPO1, TNPO3, TNRC18, TNRC6B, TOP1, TPK1, TRAF3, TRAK1, TRANK1, TRAPPC10, TRAPPC8, TRAPPC9, TRIM14, TRIM33, TRIM38, TRIM44, TRIO, TRIP12, TRIQK, TRPC4AP, TRPS1, TSC22D2, TSPAN14, TTC17, TTYH2, TTYH3, TUBGCP3, TULP4, TUT7, TYMP, UBAC2, UBAP1, UBASH3B, UBE2E1, UBE2E2, UBE2H, UBE2K, UBE2R2, UBE3A, UBE3C, UBP1, UBR2, UBR3, UBR4, UBR5, UBXN11, UGGT2, ULK2, UMAD1, UNC119, UNC93B1, UPF2, USP12, USP15, USP25, USP3, USP32, USP33, USP4, USP9X, UST, UTRN, UTY, UVRAG, VAV1, VAV2, VCL, VMP1, VPS13B, VPS13C, VPS13D, VPS35L, VPS41, VPS53, VPS8, VRK2, VSIR, VTI1A, VWA8, WAC, WARS1, WASF2, WASHC4, WBP1L, WDFY2, WDFY3, WDPCP, WDR11, WDR26, WDR37, WDR41, WDR7, WDR70, WNK1, WSB1, WWOX, WWP2, XPO6, XPR1, XRCC4, XRN1, XYLT1, YPEL2, YTHDC2, YTHDF3, ZBTB11, ZBTB18, ZBTB20, ZBTB7A, ZCCHC7, ZDHHC20, ZDHHC7, ZEB2, ZFAND3, ZFAND5, ZFAND6, ZFC3H1, ZFHX3, ZFP36, ZFR, ZFYVE16, ZMIZ1, ZMYM2, ZNF106, ZNF148, ZNF217, ZNF292, ZNF407, ZNF438, ZNF516, ZNF592, ZNF609, ZNF638, ZNF644, ZNF710, ZNF804A, ZNRF2, ZSWIM6, ZZEF1

Column: mmc6.xlsx-Cluster33-gene
Genes (526): ABCA1, ACAP2, ACSL1, ACTB, ADA2, ADGRE2, ADGRE5, AGTPBP1, AGTRAP, AHNAK, AHR, AIF1, AKIRIN2, ALDH1A1, ALDH2, ALDOA, ALOX5, AMPD2, ANPEP, ANXA2, ANXA5, AOAH, AP1S2, AP2S1, APLP2, APOBEC3A, APOBR, AQP9, ARAP1, ARHGAP24, ARHGAP26, ARL8B, ARRB1, ARRB2, ASAH1, ASAP1, ASGR1, ASGR2, ATF3, ATG16L2, ATG7, ATP11A, ATP13A3, ATP1B3, ATP2B1, ATP5F1E, ATP5MC2, ATP5MJ, ATP6V0B, ATP6V0D1, ATP6V1B2, B3GNT5, B4GALT1, BACH1, BAZ2B, BCL2A1, BCL3, BCL6, BID, BLVRA, BLVRB, BMP2K, BNIP3L, BRI3, BTG2, C19orf38, C1orf162, C5AR1, C9orf72, CAMKK2, CAPG, CAPZA2, CCDC88A, CCL3, CCL3L3, CCNY, CCR1, CD14, CD1D, CD300E, CD302, CD36, CD4, CD44, CD68, CD83, CD86, CD93, CDA, CDC42EP3, CDKN1A, CDV3, CEBPB, CEBPD, CFD, CFP, CHN2, CHP1, CHST11, CHST15, CIMAP1B, CLEC12A, CLEC4A, CLEC4E, CLEC7A, CMIP, CNPY3, COMT, COP1, CORO1C, COTL1, CPPED1, CPVL, CREB5, CRTAP, CSF2RA, CSF3R, CSRNP1, CST3, CSTA, CTNNB1, CTSB, CTSD, CTSH, CTSS, CTSZ, CUX1, CXCL16, CXCL8, CYBB, CYP1B1, CYP27A1, CYRIA, DENND1A, DENND5A, DHRS4, DIAPH2, DMXL2, DNAJC5, DOCK2, DOCK5, DOK3, DOT1L, DPYD, DPYSL2, DUSP1, DUSP2, DUSP6, DYSF, EGR1, EGR2, EGR3, EHBP1L1, EIF4EBP1, ELOB, EMILIN2, ENTPD1, EPB41L3, EREG, ETF1, ETS2, ETV6, EVI5, EXT1, F13A1, FBXL5, FBXW7, FCAR, FCER1G, FCGR2A, FCGRT, FCN1, FES, FGD4, FGL2, FGR, FNDC3B, FOS, FOSB, FOSL2, FOXO3, FPR1, FRMD4B, FTH1, FTL, FYB1, G0S2, GAB2, GABARAP, GADD45B, GAPDH, GAS7, GCA, GK, GLIPR2, GLT1D1, GLUL, GNAI2, GNAQ, GNB1, GNB2, GPCPD1, GPX1, GPX4, GRB2, GRINA, GRK3, GRN, GSTP1, H1-10, H3-3A, H3-3B, HACD4, HBEGF, HCK, HDLBP, HEBP2, HIF1A, HIPK3, HK3, HLA-DMA, HLA-DRB1, HMOX1, ICAM1, IER2, IER3, IER5, IFNGR1, IFNGR2, IGSF6, IL13RA1, IL17RA, IL1B, IL1RN, IMPDH1, IPMK, IQGAP1, IQSEC1, IRAK3, IRF2BP2, IRF5, IRS2, ITGAX, JAML, JARID2, JDP2, JMJD1C, JUN, JUNB, JUND, KCTD12, KDM6B, KIAA0513, KIF13A, KLF10, KLF4, KLF6, KMT2C, KYNU, LACTB, LAMTOR1, LAMTOR4, LCP1, LGALS1, LGALS2, LGALS3, LILRA1, LILRA2, LILRA5, LILRB2, LILRB3, LMO2, LPCAT2, LRMDA, LRP1, LRRC25, LRRFIP1, LRRK2, LSP1, LST1, LTA4H, LTBR, LYN, LYST, LYZ, MACROH2A1, MAFB, MAML3, MANBA, MAP3K8, MARCKS, MCL1, MCTP1, MED13L, MEFV, MEGF9, METRNL, METTL9, MICAL2, MICU1, MNDA, MPEG1, MPP7, MS4A6A, MSRB1, MXD1, MYADM, MYD88, MYO1F, MYO9B, NAGK, NAIP, NAMPT, NBPF14, NCF1, NCF2, NCF4, NCOA4, NCOR2, NFAM1, NFIL3, NFKB1, NFKBIA, NFKBID, NFKBIZ, NICOL1, NINJ1, NLRP12, NLRP3, NOTCH2, NPC2, NR4A1, NR4A2, NRG1, NRGN, NT5C2, NUDT16, NUMB, NUP214, OAZ1, OGFRL1, OSCAR, P2RY13, PAK1, PDE4B, PECAM1, PELI1, PFKFB3, PGD, PGLS, PHF21A, PICALM, PID1, PIK3AP1, PILRA, PIM3, PKM, PLAUR, PLBD1, PLCB1, PLEC, PLEK, PLEKHO1, PLSCR1, PLXDC2, PLXNB2, PLXNC1, PPIF, PPP1R15A, PPT1, PRAM1, PRELID1, PREX1, PRKAG2, PRKCD, PRMT2IP, PSAP, PTAFR, PTGS2, PTPRE, PYCARD, PYGL, QKI, RAB11FIP1, RAB20, RAB24, RAB31, RAB32, RAB3D, RAB5IF, RAC1, RARA, RASGEF1B, RASGRP4, RASSF2, RASSF4, RBM47, RBP7, RCOR1, RELB, RGS2, RHOB, RHOG, RILPL2, RIPK2, RNF130, RNF144B, RNF149, ROGDI, RRP12, RTN1, RTN3, RXRA, S100A10, S100A11, S100A12, S100A4, S100A6, S100A8, S100A9, SAMHD1, SAMSN1, SAT1, SAT2, SBF2, SCIMP, SCO2, SDCBP, SECTM1, SERP1, SERPINA1, SERPINB1, SGK1, SH2B3, SH3BGRL3, SHTN1, SIK3, SIPA1L1, SIRPA, SLC11A1, SLC15A3, SLC16A3, SLC24A4, SLC2A3, SLC31A2, SLC43A2, SLC7A7, SLC8A1, SLCO3A1, SMAP2, SMARCD3, SMCO4, SNX10, SOCS3, SOD2, SPAG9, SPG21, SPI1, SPIDR, SPTLC2, SQSTM1, SRA1, SRGN, STAB1, STK17B, STMP1, STX11, STXBP2, SULF2, SULT1A1, SYK, TALDO1, TBC1D8, TBXAS1, TESC, TET2, TEX14, TGFBI, THBS1, THEMIS2, TIMP2, TKT, TLE3, TLN1, TLR4, TMEM170B, TMEM176A, TMEM176B, TNFAIP2, TNFAIP3, TNFRSF1B, TNFSF13B, TOM1, TPM4, TREM1, TRIB1, TRPS1, TSPO, TTC7A, TTYH3, TUBA1A, TYMP, TYROBP, UBE2D1, UBE2E2, UBXN11, USP15, VCAN, VIM, VMP1, VSIR, WARS1, WDFY3, YBX3, ZDHHC7, ZEB2, ZFAND3, ZFAND5, ZFP36, ZFP36L1, ZMIZ1, ZNF106, ZNF385A, ZNF467, ZSWIM6, ZYX

Column: mmc6.xlsx-Cluster34-gene
Genes (322): ABCC4, ADAM28, ADGRG6, AFF1, ALDH1A1, AMD1, ANGPT1, ANKRD28, ANP32B, ANTXR2, ANXA1, APEX1, ARID1B, ARMH1, ASPH, ATP2C1, ATP5MC2, ATP6V0A2, ATP8B4, AUTS2, B4GALT6, BAALC, BCAT1, BCL11A, BEX4, BMP2K, BTF3, BZW2, CACNB2, CALCRL, CALN1, CAMK1D, CASP3, CAT, CBFA2T3, CCDC14, CCDC171, CCSER1, CCT2, CD109, CD164, CD34, CD59, CD82, CDK2AP1, CDK6, CEP70, CERS6, CHRM3, CLEC11A, CNRIP1, CNST, CNTNAP2, COL24A1, CPA3, CPT1A, CPXM1, CRACD, CRHBP, CRPPA, CTNNBL1, CXXC5, CYTL1, DACH1, DAPK1, DDAH2, DEPTOR, DNAJC6, DOCK1, DPPA4, DPY19L2, DRC8, DST, EBPL, EEF1G, EGFL7, EIF3E, EIF3L, EIF4G3, ELMO1, EMID1, EMP1, ENO1, EREG, ERG, ERMP1, ESD, ETS2, ETV6, EXOC6, FABP5, FAM117A, FAR2, FBN1, FCER1A, FHIT, FHL1, FLT3, FNBP1L, FREM1, FRMD4B, GATA2, GLS, GNA15, GNAI1, GNAQ, GNAS, GOLIM4, GP1BB, GPC5, GRB10, GSN, GTF2I, GUCY1A1, H1-0, H2AC6, HACD1, HDAC8, HEMGN, HINT1, HMGA1, HMGA2, HMGB1, HMGN1, HMGN3, HNRNPA1, HOXA10, HOXA9, HPGD, HPGDS, HSP90AB1, HSPD1, IGF2BP2, IGFBP7, IKZF2, IL18, IL1B, IMMP2L, IMPDH2, IQGAP2, IRF2BP2, ISYNA1, ITGA4, ITGA9, ITM2C, ITPR2, JARID2, JUP, KCNQ5, KDM5B, KIT, L3MBTL4, LAPTM4B, LEPROT, LIMS1, LMNA, LMO2, LMO4, LPCAT2, LRBA, LRMDA, LRRFIP2, LSM2, LUC7L3, LYL1, LZTFL1, MACROH2A1, MALRD1, MAML3, MAP7, MARCKSL1, MAT2A, MBOAT7, MDK, MED12L, MED13L, MEIS1, MGLL, MINPP1, MMRN1, MOB1B, MPP1, MSI2, MSRB3, MTURN, MYADM, MYB, MYCN, MYL6B, N4BP2, NAALADL2, NEGR1, NFE2, NKAIN2, NLK, NME2, NME7, NPM1, NPR3, NREP, NRIP1, NUCB2, OLA1, OSBPL3, OSTC, P2RX1, PAWR, PBX1, PBXIP1, PCBP2, PCDH9, PCM1, PDGFC, PDZD8, PHACTR1, PHACTR4, PHF14, PHLPP1, PKD2, PKIG, PLAGL1, PLCB4, PLEKHA5, PLXDC2, PNN, PPP1R14B, PRKACB, PRKG1, PRKG2, PROM1, PRSS57, PTMS, RAB13, RACK1, RAPGEF2, RBPMS, REC8, RERE, RFX2, RFX3, RHEX, RNF130, RNF220, RNF24, RPL5, RPLP0, RPS2, RPS24, RPS4X, RUNX1, RUNX2, SCCPDH, SCMH1, SEMA3C, SEPTIN6, SERPINB1, SERPING1, SIK3, SLC24A3, SLC25A3, SLC25A5, SLC40A1, SMARCC1, SMIM24, SMYD3, SNCA, SOX4, SPINK2, SPINT2, SSBP2, ST13, ST8SIA6, STING1, STMN1, STXBP5, SYPL1, TAFA2, TAGLN2, TALDO1, TAOK3, TARBP1, TCF4, TEC, TESPA1, TFDP2, TFPI, TFRC, TIA1, TM7SF3, TMED3, TMEM14C, TOP2B, TOX, TPSAB1, TPSB2, TRIB2, TRIM24, TRIM58, TSC22D1, TSPAN2, TTC17, TTC3, TUBA1A, TXN, UBE2E1, VAV3, WDR49, WRNIP1, WWOX, YBX3, YWHAE, ZBTB16, ZBTB20, ZKSCAN1, ZMIZ1, ZMYND8, ZNF22, ZNF385D, ZNF521, ZNF804A, ZNRF1, ZSCAN18

Column: mmc6.xlsx-Cluster35-Unnamed_0
Genes (14): AHSP, ALAS2, DCAF12, FBXO7, GLRX5, HBA1, HBA2, HBB, HBD, HBM, MIMS2, SELENBP1, SLC25A39, SLC4A1

Column: mmc6.xlsx-Cluster35-gene
Genes (26): AHSP, ALAS2, ATP5F1E, BAG1, DCAF12, FBXO7, FKBP8, GLRX5, GUK1, GYPC, HBA1, HBA2, HBB, HBD, HBM, MIMS2, MKRN1, NCOR2, SELENBP1, SLC25A37, SLC25A39, SLC4A1, SNCA, TENT5C, UBB, YBX3

Column: mmc8.xlsx-Cluster1-Unnamed_0
Genes (9): CD52, HLA-DPB1, IL32, JUNB, LAIR2, PTGDS, RPS26, ZFP36, ZMAT4

Column: mmc8.xlsx-Cluster2-Unnamed_0
Genes (66): ALDOA, AOAH, ARHGAP45, ATP5F1B, ATP5F1D, ATP5F1E, ATP5IF1, ATP5MC2, ATP5MC3, ATP5MG, ATP5PB, CD74, CRIP1, EEF1G, EIF4A1, ELOB, FCER1G, FYB1, GRK2, HLA-DRA, HLA-DRB1, HLA-DRB5, IFITM1, IFITM3, IL7R, KIR3DL1, KIR3DL2, KLRK1, LAIR2, MT-ATP6, MT-CO2, MT-CO3, MT-CYB, MT-ND1, MT-ND2, MT-ND3, MT-ND4, MYOM2, NDUFA13, NHERF1, NME2, NOP53, PAXX, PLAAT4, PTGDS, RABGAP1L, RACK1, RASA3, RESF1, RIPOR2, RNASEK, RPL17, RPL26, RPL27A, RPL36A, RPS29, SELENOF, SELENOW, SEPTIN1, SEPTIN7, SEPTIN9, SGCD, SYNGR1, TLE5, TOMM6, TRIR

Column: mmc8.xlsx-Cluster3-Unnamed_0
Genes (37): ALDOA, ATP5F1B, ATP5F1D, ATP5F1E, ATP5MC2, ATP5MG, CD74, EEF1G, ELOB, FYB1, GRK2, H1-4, HLA-DRB5, IFITM1, IFITM3, KLF12, KLRB1, KLRK1, MT-ND2, MT-ND3, NOP53, PAXX, PLAAT4, RABGAP1L, RACK1, RASA3, RESF1, RIPOR2, RPL17, RPS10, SEPTIN1, SEPTIN7, SEPTIN9, TLE5, TRIR, VSIR, ZNF683

Column: mmc8.xlsx-Cluster5-Unnamed_0
Genes (5): CXCR4, DUSP1, EAF2, HLA-DQA2, RPS26

Column: mmc8.xlsx-Cluster6-Unnamed_0
Genes (12): ATP5F1E, H1-4, JUNB, NOP53, PPDPF, RACK1, RPL17, RPL26, RPL36A, RPS10, RPS29, TNFAIP3

Column: mmc8.xlsx-Cluster7-Unnamed_0
Genes (7): ATP5F1E, JUNB, NFKBIA, PPDPF, RPL36A, RPS10, RPS29

Column: mmc8.xlsx-Cluster10-Unnamed_0
Genes (7): EGR1, FOLR3, FOS, NAMPT, NFKBIA, RETN, RPS26

Column: mmc8.xlsx-Cluster11-Unnamed_0
Genes (6): HLA-DQA2, IFITM1, IFITM2, LYPD2, RPS26, VMO1

Column: mmc8.xlsx-Cluster12-Unnamed_0
Genes (6): FOLR3, FOS, HLA-DQA2, IFITM2, NFKBIA, RPS26

Column: mmc8.xlsx-Cluster13-Unnamed_0
Genes (7): CD74, GNLY, HLA-DRB5, IFITM3, JUNB, MT-ND3, PLAAT4

Column: mmc8.xlsx-Cluster15-Unnamed_0
Genes (12): CD83, CRIP1, CXCR4, DUSP1, HLA-DQA2, JUN, JUNB, NFKBIA, PELI1, PPDPF, RPS10, TXNIP

Column: mmc8.xlsx-Cluster16-Unnamed_0
Genes (13): AFF3, BACH2, CD83, CXCR4, DUSP1, HLA-DQA2, HLA-DRB5, JUNB, PELI1, PPDPF, RPS26, TSC22D3, TXNIP

Column: mmc8.xlsx-Cluster17-Unnamed_0
Genes (5): JUNB, PPDPF, RPL36A, RPS10, RPS29

Column: mmc8.xlsx-Cluster19-Unnamed_0
Genes (9): DIP2A, GZMH, HLA-DRB1, IL32, KLRB1, MYOM2, RPS26, SGCD, XRRA1

Column: mmc8.xlsx-Cluster20-Unnamed_0
Genes (5): CALHM6, CD52, FOLR3, NFKBIA, RPS26

Column: mmc8.xlsx-Cluster24-Unnamed_0
Genes (17): ADK, AHR, BTG2, CHN2, DYSF, FKBP5, IL32, MT-ND6, NAIP, NAMPT, NCF1, NFKBIA, RPL26, RPS4X, SASH1, SIRPB2, XYLT1

Column: mmc8.xlsx-Cluster25-Unnamed_0
Genes (13): ARHGAP24, ATP5F1E, CD52, H1-4, HLA-DQA1, HLA-DQA2, HLA-DRB5, KRT5, MT-ND3, PLVAP, RPS10, TCL1A, TXN

Column: mmc8.xlsx-Cluster26-Unnamed_0
Genes (80): ACAA2, ALDOA, ARHGAP15, ARHGAP45, ARPC1B, ARPC4, ATP5F1A, ATP5F1B, ATP5F1D, ATP5F1E, ATP5IF1, ATP5MC2, ATP5MC3, ATP5ME, ATP5MF, ATP5MG, ATP5MJ, ATP5PB, ATP5PF, ATP5PO, BACC1, BLOC1S1, CD74, CENPX, CIAO2B, COPS9, CRIP1, CSNK2B, EEF1G, EIF4A1, ELOB, ETFB, FYB1, GNLY, HLA-DPA1, HLA-DPB1, HLA-DRB1, HLA-DRB5, IFITM1, JPT1, KLRK1, LAIR2, LIME1, MESD, MT-ATP8, MT-ND3, MT-ND4L, NCOR2, NDUFA11, NDUFA13, NDUFB8, NHERF1, NME2, NOP53, NSD3, PAXX, PCLAF, PLAAT4, PSMA2, RACK1, RESF1, RIPOR2, RNASEK, RPL17, RPL26, RPL27A, RPS11, RPS20, RTRAF, S100A9, SELENOH, SELENOW, SEPTIN6, SEPTIN7, THEMIS, TLE5, TOMM6, TRAPPC5, TRIR, UFD1

Column: mmc10.xlsx-Cluster_0-Unnamed_0; mmc10.xlsx-Cluster_0-gene
Genes (70): ABHD17A, ADGRG1, ADRB2, AHNAK, ANXA1, APOBEC3G, ARL4C, ASCL2, C12orf75, C1orf21, CCL5, CD3D, CD3G, CD52, CD8A, CD8B, CD99, CEP78, CST7, CTSW, CX3CR1, EFHD2, EMP3, FCGR3A, FCRL6, FGFBP2, FLNA, GNLY, GZMA, GZMB, GZMH, GZMM, HCST, HLA-C, HOPX, ITGB1, ITGB2, KLRD1, KLRG1, KLRK1, LAIR2, LGALS1, LITAF, LYAR, MBP, MYO1F, MYO1G, NKG7, PATL2, PLEK, PPP2R5C, PRF1, PRSS23, RAP1B, RUNX3, S100A4, S100A6, S1PR5, SAMD3, SH3BGRL3, SPN, SPON2, SYNE1, SYNE2, TBX21, TGFBR3, TPST2, YWHAQ, ZEB2, ZNF683

Column: mmc10.xlsx-Cluster_1-Unnamed_0; mmc10.xlsx-Cluster_1-gene
Genes (60): ACTN1, BTG1, C12orf57, CCR7, EEF1B2, EEF1G, EIF3E, FHIT, FOXP1, IL6ST, LDHB, LDLRAP1, LEF1, MAL, NACA, NOP53, NOSIP, NPM1, PABPC1, PIK3IP1, PRKCA, RCAN3, RGCC, RGS10, RPL10A, RPL11, RPL13, RPL18, RPL19, RPL22, RPL24, RPL29, RPL30, RPL32, RPL34, RPL35A, RPL39, RPL5, RPL7, RPL9, RPS12, RPS13, RPS14, RPS15A, RPS16, RPS23, RPS25, RPS27A, RPS3A, RPS4X, RPS5, RPS6, RPS8, SARAF, SATB1, SELL, TCF7, TPT1, TRABD2A, TSHZ2

Column: mmc10.xlsx-Cluster_2-Unnamed_0
Genes (8): AQP3, BIRC3, FXYD5, GPR183, IL7R, LIMS1, LTB, RPS26

Column: mmc10.xlsx-Cluster_2-gene
Genes (14): AQP3, BIRC3, FXYD5, GPR183, IL7R, LDHB, LIMS1, LTB, MAL, NOSIP, RCAN3, RGCC, RPS26, TCF7

Column: mmc10.xlsx-Cluster_3-Unnamed_0
Genes (56): AKNA, ALOX5AP, AOAH, ARAP2, CCL4, CCL4L2, CD160, CD2, CD69, CD81, CD84, CD8B, CKLF, CMC1, CRTAM, CTSC, CXCR6, DTHD1, DUSP1, EOMES, FOS, FOSB, FYN, GPR174, GZMK, IFNG, IKZF2, IKZF3, IL32, IRF1, ITGA1, ITGAL, ITM2A, JUN, KLF6, KLRB1, KMT2A, NIN, PDCD4, PLEKHF1, PTGDR, PTPN22, PTPN7, PTPRC, PYHIN1, RBL2, RGS1, RNF213, SLAMF7, SRSF7, STK17A, STOM, TIGIT, TNFSF14, XCL2, ZBTB38

Column: mmc10.xlsx-Cluster_3-gene
Genes (68): AKNA, ALOX5AP, AOAH, ARAP2, CCL4, CCL4L2, CCL5, CD160, CD2, CD3D, CD69, CD81, CD84, CD8A, CD8B, CKLF, CMC1, CRTAM, CST7, CTSC, CTSW, CXCR6, DTHD1, DUSP1, EOMES, FCRL6, FOS, FOSB, FYN, GPR174, GZMA, GZMK, GZMM, HCST, IFNG, IKZF2, IKZF3, IL32, IRF1, ITGA1, ITGAL, ITM2A, JUN, KLF6, KLRB1, KLRD1, KLRG1, KLRK1, KMT2A, NIN, PDCD4, PLEKHF1, PTGDR, PTPN22, PTPN7, PTPRC, PYHIN1, RBL2, RGS1, RNF213, SLAMF7, SRSF7, STK17A, STOM, TIGIT, TNFSF14, XCL2, ZBTB38

Column: mmc10.xlsx-Cluster_4-gene
Genes (7): CCL5, CD8A, CD8B, DUSP2, GZMK, IL7R, LYAR

Column: mmc10.xlsx-Cluster_5-Unnamed_0
Genes (15): ANXA11, ANXA2, CRIP1, FUT7, GSTK1, LGALS3, LMNA, MAL2, PLP2, S100A10, S100A11, TIMP1, TNFRSF25, TNFRSF4, VIM

Column: mmc10.xlsx-Cluster_5-gene
Genes (27): ANXA1, ANXA2, AQP3, BIRC3, CD52, CRIP1, FUT7, FXYD5, GPR183, GSTK1, IL7R, ITGB1, LDHB, LGALS1, LGALS3, LIMS1, LMNA, LTB, MAL, PLP2, S100A10, S100A11, S100A4, TIMP1, TNFRSF25, TNFRSF4, VIM

Column: mmc10.xlsx-Cluster_6-Unnamed_0
Genes (205): ABCB1, ACAA2, ACAP1, ACTN4, ADGRE5, AGTRAP, ANKRD28, ANTKMT, APBA2, APMAP, APOBR, ARHGAP9, ARID5A, ARK2C, ARPC5L, ARSG, ATP8B4, BAZ2B, BCO2, BSG, BST2, CAPN12, CCDC88B, CCL3, CCL3L1, CCPG1, CD164, CD244, CD247, CD300A, CD38, CD63, CD7, CD96, CDK5R1, CEBPD, CELF2, CHD9, CHST12, CKLF, CLDND1, CLIC3, CLNK, CLPTM1, CMTM3, COLQ, COMMD7, CTBP2, CTSD, CXXC5, CYRIB, DDIT4, DENND2D, DGKD, DHRS3, DNAJC1, DUSP6, DZIP3, EIF3G, ELOVL6, ERGIC1, FAM3C, FAM43A, FASLG, FCER1G, FGR, FHL3, FKBP11, GADD45B, GFOD1, GLCCI1, GNPTAB, GOLIM4, GPR68, GSN, GSTP1, GYG1, H3-3B, HDAC7, HDAC9, HEG1, HELZ, HERC1, HIPK2, HMGN3, HSH2D, ID2, IFITM1, IFITM2, IFITM3, IFNAR2, IL18, IL2RB, INPP5D, IQGAP1, IRF8, JAK1, KAT6B, KDELR2, KLRC1, KLRF1, LASP1, LAT2, LCP1, LDB2, LNPEP, LPCAT1, LPIN1, LYN, LYST, MACF1, MAPK1, MATK, MCTP2, ME2, MPG, MYBL1, MYDGF, NCAM1, NCOA1, NCR1, NDUFB2, NEDD9, NEIL1, NMUR1, NUCB2, OFD1, ORAI2, P2RY11, PCM1, PCMTD1, PDE7A, PDIA3, PDLIM1, PILRB, PIP4K2A, PLAAT3, PLAC8, PLCG2, PLEK, PNN, PRKCH, PSTPIP1, PTGDR, PTPN12, PTPN2, PTPN4, RAB11FIP1, RAB8B, RBM39, RCBTB2, RHOBTB3, RHOC, RHOQ, RNF125, RORA, S100PBP, SASH3, SEC14L1, SEPTIN7, SESN1, SFT2D1, SH2D1A, SH2D1B, SKAP2, SLA, SLC16A3, SLC4A4, SLFN13, SLK, SMARCA2, SNTB2, SNX18, SPECC1, SPRY1, SPRY2, SPTSSB, SRGN, STARD3NL, STN1, SYK, SYNRG, SYTL3, TCIRG1, TLE1, TLN1, TMED10, TMIGD2, TOX, TOX2, TTC38, TTN, TXK, TYROBP, USP28, UTRN, XBP1, XCL1, YARS1, YPEL1, YWHAH, ZBTB16, ZFP36L1, ZNF595, ZNF652

Column: mmc10.xlsx-Cluster_6-gene
Genes (246): ABCB1, ACAA2, ACAP1, ACTN4, ADGRE5, AGTRAP, ALOX5AP, ANKRD28, ANTKMT, AOAH, APBA2, APMAP, APOBEC3G, APOBR, ARHGAP9, ARID5A, ARK2C, ARPC5L, ARSG, ATP8B4, BAZ2B, BCO2, BSG, BST2, CAPN12, CCDC88B, CCL3, CCL3L1, CCL4, CCL4L2, CCL5, CCPG1, CD160, CD164, CD244, CD247, CD300A, CD38, CD63, CD69, CD7, CD81, CD96, CDK5R1, CEBPD, CELF2, CHD9, CHST12, CKLF, CLDND1, CLIC3, CLNK, CLPTM1, CMC1, CMTM3, COLQ, COMMD7, CST7, CTBP2, CTSC, CTSD, CTSW, CXCR6, CXXC5, CYRIB, DDIT4, DENND2D, DGKD, DHRS3, DNAJC1, DUSP6, DZIP3, EIF3G, ELOVL6, EOMES, ERGIC1, FAM3C, FAM43A, FASLG, FCER1G, FCRL6, FGR, FHL3, FKBP11, FOS, FOSB, FYN, GADD45B, GFOD1, GLCCI1, GNPTAB, GOLIM4, GPR68, GSN, GSTP1, GYG1, GZMA, GZMK, GZMM, H3-3B, HCST, HDAC7, HDAC9, HEG1, HELZ, HERC1, HIPK2, HMGN3, HSH2D, ID2, IFITM1, IFITM2, IFITM3, IFNAR2, IKZF3, IL18, IL2RB, INPP5D, IQGAP1, IRF8, ITGAL, ITGB2, JAK1, KAT6B, KDELR2, KLRB1, KLRC1, KLRD1, KLRF1, KLRK1, LASP1, LAT2, LCP1, LDB2, LNPEP, LPCAT1, LPIN1, LYN, LYST, MACF1, MAPK1, MATK, MCTP2, ME2, MPG, MYBL1, MYDGF, NCAM1, NCOA1, NCR1, NDUFB2, NEDD9, NEIL1, NKG7, NMUR1, NUCB2, OFD1, ORAI2, P2RY11, PCM1, PCMTD1, PDCD4, PDE7A, PDIA3, PDLIM1, PILRB, PIP4K2A, PLAAT3, PLAC8, PLCG2, PLEK, PLEKHF1, PNN, PRF1, PRKCH, PSTPIP1, PTGDR, PTPN12, PTPN2, PTPN22, PTPN4, PYHIN1, RAB11FIP1, RAB8B, RBM39, RCBTB2, RHOBTB3, RHOC, RHOQ, RNF125, RORA, S100PBP, SASH3, SEC14L1, SEPTIN7, SESN1, SFT2D1, SH2D1A, SH2D1B, SKAP2, SLA, SLAMF7, SLC16A3, SLC4A4, SLFN13, SLK, SMARCA2, SNTB2, SNX18, SPECC1, SPRY1, SPRY2, SPTSSB, SRGN, STARD3NL, STK17A, STN1, STOM, SYK, SYNRG, SYTL3, TCIRG1, TIGIT, TLE1, TLN1, TMED10, TMIGD2, TNFSF14, TOX, TOX2, TTC38, TTN, TXK, TYROBP, USP28, UTRN, XBP1, XCL1, XCL2, YARS1, YPEL1, YWHAH, ZBTB16, ZFP36L1, ZNF595, ZNF652
